Paper: PMC7736590
Gene lists read by software from the paper's tables and supplementary files (Rummagene). Names were converted to human gene symbols, whatever the organism studied; row order is not kept.

Column: 41598_2020_Article_79027.nxml--Atom_3; 41598_2020_Article_79027.nxml--Atom_4
Caption: Each of the three dimensional structures of the selected cancer protein targets (Table **6**)  Selection of probable drug targets from various types of cancers for structure based drug screeningCTNNB1EGFRERBB2CCNDIAKT2
Genes (6): C2, C3, C4A, C5, C6, C7
